Paper: PMC7674922
Gene lists read by software from the paper's tables and supplementary files (Rummagene). Names were converted to human gene symbols, whatever the organism studied; row order is not kept.

Column: Data_Sheet_1.docx-1-Gene
Caption: vulgaris were recruited from the outpatient clinics of the Peking Union Medical College Hospital (**Supplementary Table 1**)  Click here for additional data file
Genes (8): DKK2 HIF1A IL17A SOCS1 SOCS3 TNF WIF1 WNT5A
